Paper: PMC8408559
Gene lists read by software from the paper's tables and supplementary files (Rummagene). Names were converted to human gene symbols, whatever the organism studied; row order is not kept.

Column: main.nxml--Gene
Caption: miRNA binding to gene transcripts and, therefore, prevent post-transcriptional regulation and promote cancer progression (**Table 7**)  Mutated miRNA binding sites in driver genesGenePAX2KRASCSF1RPCM1ADAM7
Genes (10): AKAP13, AKT1, CREB3L2, ELAC2, IGF1R, IGF2, KLK10, PLEKHG2, RASSF2, SYNPO2

Column: main.nxml--P1
Genes (5): CTSB, ETV6, KRAS, LDLR, PLG

Column: main.nxml--P4
Genes (5): AHRR, CCL16, GAS7, KRAS, RNF213

Column: main.nxml--P6
Genes (5): CCL16, DPH1, ESR2, GDF15, MT1B

Column: main.nxml--Unnamed_6
Genes (5): AKAP13, FGF1, GPI, TEP1, VHL

Column: main.nxml--Unnamed_8
Genes (5): CDH1, KRAS, PCM1, RNF213, VHL

Column: main.nxml--Unnamed_0
Genes (5): ADAM7, CSF1R, KRAS, PAX2, PCM1
